Paper: PMC9050707
Source: Rummagene, which extracts columns of genes from supplementary tables. Genes are given as human symbols even where the study used another organism, and not in the table's order.

Column: 41398_2022_1940_MOESM7_ESM.xlsx-Proteomic_Modules-P_IC3
Caption: modules (M_IC7, M_IC9 and M_IC16) were significantly associated with PTSD status at p < 0.0**5**  Supplementary Table 5
Genes (17): TBCB, PMVK, LAT, IKBKG, KIFBP, FKBP5, STK4, SRC, PRTFDC1, ITGB1BP2, CETN2, IMPA1, RPS6KB1, CERT1, NAA10, PTPN1, DECR1

Column: 41398_2022_1940_MOESM7_ESM.xlsx-Proteomic_Modules-P_IC5
Caption: modules (M_IC7, M_IC9 and M_IC16) were significantly associated with PTSD status at p < 0.0**5**  Supplementary Table 5
Genes (12): AKT1S1, AARSD1, FHIT, TGM2, CRADD, GLO1, VSTM1, EIF4B, ATP6V1F, HAGH, CARHSP1, PSME1

Column: 41398_2022_1940_MOESM7_ESM.xlsx-Proteomic_Modules-P_IC6
Caption: modules (M_IC7, M_IC9 and M_IC16) were significantly associated with PTSD status at p < 0.0**5**  Supplementary Table 5
Genes (5): GBP2, ACE2, RNF31, UBE2F, ISLR2

Column: 41398_2022_1940_MOESM7_ESM.xlsx-Proteomic_Modules-P_IC7
Caption: modules (M_IC7, M_IC9 and M_IC16) were significantly associated with PTSD status at p < 0.0**5**  Supplementary Table 5
Genes (6): SERPINA12, FKBP7, GBP2, KLB, HAO1, HSP90B1

Column: 41398_2022_1940_MOESM7_ESM.xlsx-Proteomic_Modules-P_IC8
Caption: modules (M_IC7, M_IC9 and M_IC16) were significantly associated with PTSD status at p < 0.0**5**  Supplementary Table 5
Genes (8): MDGA1, FKBP7, CDH15, VSTM1, KIR2DL3, IL6, NEFL, GLO1

Column: 41398_2022_1940_MOESM7_ESM.xlsx-Proteomic_Modules-P_IC10
Caption: modules (M_IC7, M_IC9 and M_IC16) were significantly associated with PTSD status at p < 0.0**5**  Supplementary Table 5
Genes (6): SNCG, SERPINA12, DUSP3, HSP90B1, CA5A, LEP

Column: 41398_2022_1940_MOESM7_ESM.xlsx-Proteomic_Modules-P_IC13
Caption: modules (M_IC7, M_IC9 and M_IC16) were significantly associated with PTSD status at p < 0.0**5**  Supplementary Table 5
Genes (6): IFNL1, TNFRSF13C, DUSP3, AOC1, KLB, KIR2DL3

Column: 41398_2022_1940_MOESM7_ESM.xlsx-Proteomic_Modules-P_IC16
Caption: modules (M_IC7, M_IC9 and M_IC16) were significantly associated with PTSD status at p < 0.0**5**  Supplementary Table 5
Genes (13): ABHD14B, CETN2, VSTM1, STK4, TPPP3, IFNL1, ING1, SERPINA12, EREG, FUT8, ATP6V1F, CTF1, CLSTN1

Column: 41398_2022_1940_MOESM7_ESM.xlsx-Proteomic_Modules-P_IC17
Caption: modules (M_IC7, M_IC9 and M_IC16) were significantly associated with PTSD status at p < 0.0**5**  Supplementary Table 5
Genes (8): HAGH, FUT8, ABHD14B, ANGPT1, CXCL1, CCL17, ATP6V1F, CLEC1B

Column: 41398_2022_1940_MOESM7_ESM.xlsx-Proteomic_Modules-P_IC18
Caption: modules (M_IC7, M_IC9 and M_IC16) were significantly associated with PTSD status at p < 0.0**5**  Supplementary Table 5
Genes (6): HAO1, CA5A, NPM1, PTS, IL32, ACE2
